Paper: PMC6562653
Gene lists read by software from the paper's tables and supplementary files (Rummagene). Names were converted to human gene symbols, whatever the organism studied; row order is not kept.

Column: cells-08-00508.nxml--RP
Caption: course, the significance of interaction still needs to be identified. The characterized roles (in **Table 1**)  The characterized roles of the interactions between RPs and viral proteins on positive regulating viral infectionRPS19RPL18NNS1HCProVP3RPS2(RPSA)Envelope protein ERPL4EBNA1RPL7VP51RPS6RPS11RPS27aRPL6RPL9RPL10 (P0)RPL13RPL22RPL24
Genes (13): PTPN11 RPL13 RPL18 RPL22 RPL24 RPL4 RPL6 RPL7 RPL9 RPS11 RPS19 RPS2 RPS6
